Gene lists read by software from the paper's tables and supplementary files (Rummagene). Names were converted to human gene symbols, whatever the organism studied; row order is not kept.

Genes (24): ADAMTSL3 ANXA10 ARHGAP40 ATP12A CCNE2 CHAC1 CLGN CLIC3 GTF2H2 H2AC4 H2BC26 H3C10 H3C12 HEPHL1 IL36RN KRT5 LGALS9B MAL MFAP5 PADI1 SCNN1G SLC2A12 TENM2 TENT5C
Column: 00656-2020.nxml--Gene_symbol
Caption: table 2. The most DEGs included HOXA1, HIST3H2BB, TENM2, SLC2A12, VGLL1, ARHGAP40 and HOXB2 (**table 1**)  Expression data for top up- and downregulated genes in COPD compared to normal basal cells and genes involved in epithelial/epidermal differentiation and tissue developmentTop-20 downregulated genes in COPDHOXA1#TENM2SLC2A12VGLL1#ARHGAP40CLIC3HOXB2#IL36RNPADI1MFAP5ATP12AFAM46CMALKLK5¶HEPHL1LGALS9BELF5¶KLK7¶SCNN1GUPK1A¶IVL¶KRTDAP#S100A7¶KRT24¶DSG1¶Top-10 upregulated genes in COPDHIST3H2BBCLGNHIST1H3JHIST1H2ABANXA10HIST1H3HCHAC1CCNE2GTF2H2ADAMTSL3Control genesG3PDHKRT5

Paper: PMC7720690
